Paper: PMC4713165
Gene lists read by software from the paper's tables and supplementary files (Rummagene). Names were converted to human gene symbols, whatever the organism studied; row order is not kept.

Column: pone.0147007.s006.docx-0-Human_Gene
Caption: vacuum centrifugation for 1.5 hours, and performed reverse transcription using HCV specific reverse primer (**S1 Table**)  List of PCR oligos for real-time PCR assays.(DOCX)  Click here for additional data file
Genes (23): APOBEC3G, EIF2AK2, IFI27, IFIT2, IFITM1, IFNL1, IRF1, IRF3, IRF7, IRF9, ISG15, MAVS, MX1, OAS1, OAS2, RIGI, SP110, STAT1, STAT2, TNFSF10, TRIM22, TRIM25, USP18
